Paper: PMC8280127
Source: Rummagene, which extracts columns of genes from supplementary tables. Genes are given as human symbols even where the study used another organism, and not in the table's order.

Column: 41419_2021_3982_MOESM12_ESM.xlsx-Sheet1-Supplementary_Table_S7_qPCR_primers
Caption: were designed with Primer 5.0 and synthesized by Sangon Biotech (Beijing, China) (Supplementary Table **S7**)  Supplementary Table S7
Genes (13): ACTB, ARHGAP18, BCL2, BCL2L11, FOSL2, GAPDH, HOXA1, HOXA2, HOXA3, HOXA4, HOXA5, MACROD1, PRDM5

Column: 41419_2021_3982_MOESM9_ESM.xlsx-Supplementary_Table_S3-Supplementary_Table_S4_Target_genes_of_489_ChIRP-seq_peaks_annotated_by_GREAT_v4_0_4
Caption: purification combined with high throughput sequencing to determine the genome-wide binding sites of HOTAIRM1 [**4**]  Supplementary Table S4
Genes (739): AADACL2, ABI3BP, ACAT1, ACBD6, ACOXL, ACP3, ACSS3, ACTL7B, ADA, ADAM29, ADAMTS16, ADCK1, ADCY8, ADGRB3, ADGRF1, ADGRF5, ADGRL2, ADGRL4, AGAP9, AGBL4, AK5, AKAP13, AKT3, ALB, ALG10, AMY1C, ANAPC1, ANK2, ANKRD17, ANKRD50, ANKRD53, ANKRD7, ANO1, AOX1, APBA1, APOB, AQP7B, AR, ARHGAP15, ARHGAP18, ARHGAP21, ARHGAP22, ARHGAP24, ARL6IP6, ARMC3, ART4, ASAP1, ASIC2, ASTN2, ATF6, ATOH1, ATP11B, ATP6V1B1, ATP6V1G3, B3GAT1, B3GAT2, BACH2, BARHL2, BATF2, BBS10, BCL2L11, BCOR, BEND5, BFSP2, BICD2, BIRC6, BMAL1, BMP2, BMP6, BMP7, BRINP3, BSX, BTBD16, BTBD3, BTBD9, BTG1, BZW1, C11orf87, C1QL3, C21orf91, C6orf120, C7, C8orf88, CA5A, CACNA1C, CACNA1S, CACNG2, CACNG4, CACNG5, CACYBP, CADPS, CARMIL1, CAV2, CCDC146, CCDC89, CCN5, CCNL1, CCT8L2, CD44, CDC42SE2, CDCP1, CDH26, CDH4, CDH6, CDKAL1, CEP126, CEP83, CES1, CFAP418, CFAP95, CHAC2, CHI3L1, CHODL, CHST13, CITED2, CLEC3B, CLMP, CLNK, CLVS2, CMC1, CNTN4, CNTN5, CNTN6, CNTNAP4, COL13A1, COL8A1, COPB2, COX6C, COX7B2, CPA3, CPA6, CPB1, CPEB2, CPNE4, CPNE8, CRISP2, CRPPA, CRYBA4, CRYBG3, CSMD1, CSMD3, CSTF2T, CSTF3, CTSG, CUX2, CXCL12, CYB561, CYP26B1, DAD1, DAOA, DCAF16, DCBLD2, DCC, DCDC1, DCLK1, DCN, DCSTAMP, DCT, DDX10, DDX18, DERL1, DEUP1, DHRS9, DIAPH3, DMAC1, DNAAF11, DNAH14, DNAJB6, DNASE2B, DNER, DOK5, DPP10, DPPA4, DR1, DSEL, DUSP10, DYNAP, DYSF, EBF2, EDA2R, EDNRA, EFHB, EFHC2, EFR3A, EGLN3, EIF2AK1, EIF3D, EIF5A2, EMC2, ENTREP1, EOMES, EPC1, EPHA3, ERC2, ESRRB, EXT1, EYA2, FAM124A, FAM185A, FAM241B, FAN1, FAT4, FERD3L, FERMT1, FEZF1, FEZF2, FGF14, FGF3, FGL2, FHIT, FIBIN, FIGN, FKBP1C, FKBP4, FLRT1, FLRT2, FMN2, FMNL2, FMO3, FNBP1L, FNDC1, FOSL2, FOXA2, FOXP1, FRG1, FRMD3, FRMPD2, FSIP2, FSTL5, FUBP1, FZD1, G2E3, GABRA2, GADD45A, GADL1, GALC, GALNT1, GBP6, GCA, GDF6, GJA10, GMNC, GPAT3, GPC6, GPM6A, GPR158, GPR52, GPR75-ASB3, GPX1, GRAMD1B, GREM2, GRHL2, GRID1, GRID2, GRIN2A, GRM7, GRP, GSS, GULP1, GZMH, HACD4, HAPSTR1, HCAR2, HGD, HGSNAT, HHAT, HHIPL2, HINT1, HLTF, HMG20A, HOXA1, HPS3, HRAS, HS3ST4, HSD17B13, HSPA4L, HSPB1, HTR1B, HTRA4, HYI, HYOU1, ID2, IDNK, IFNB1, IFT70A, IGF2BP2, IGSF10, IGSF11, IL1RAPL2, ILF2, IMPDH2, IMPG1, IMPG2, INSC, INTS6, IPO8, IRX1, ISM1, ITGB1, ITGBL1, JHY, JRKL, KALRN, KCNH7, KCNH8, KCNJ2, KCNQ3, KCNQ5, KCTD12, KCTD7, KDM8, KHDRBS1, KHDRBS2, KHDRBS3, KIAA1217, KIDINS220, KIF21A, KIF21B, KIF2B, KIRREL3, KLHL1, KLHL25, KLHL31, KMT2D, KNTC1, KRT1, KRT2, KRT83, KRT85, KSR2, KYNU, LAMA2, LAPTM5, LARP7, LBR, LGMN, LHX5, LIG3, LIN28B, LIN7A, LINGO1, LMBRD1, LMCD1, LMO7, LMX1B, LRP1B, LRP2, LRRC1, LRRC18, LRRC4C, LRRC8B, LRTOMT, LUZP2, LYZL2, MAB21L1, MACROD1, MAD2L1, MAF, MAFB, MAGEC2, MAGI3, MAJIN, MAMDC2, MAP3K8, MAPK10, MAST2, MATN1, MCTP2, MDH2, MED28, MED30, MEGF11, MEOX2, MEP1A, MGAT4C, MGAT5B, MID1IP1, MINDY2, MITF, MLIP, MMRN1, MN1, MON1B, MON2, MPPED2, MROH2B, MRPS22, MS4A13, MS4A8, MSRA, MTERF1, MTFR1, MTMR10, MTMR4, MTSS2, MUSK, MVB12B, MYF5, MYO3A, MYO9A, NAA11, NAALADL2, NALCN, NDP, NEBL, NECAB1, NECTIN3, NEXN, NKX6-1, NOS1, NPAT, NR2E3, NR3C1, NRP1, NRXN3, NSD3, NSG1, NT5E, NTM, NTNG1, NTS, NUP35, NUPR2, OAS1, OMA1, ONECUT1, OPCML, OR11H1, OR13J1, OR4C46, OR4E2, OR4M2B, OR5M8, OR9A4, OSBPL8, OSGIN2, OSR1, OSTN, OTUD1, PALM2AKAP2, PAPLN, PAQR3, PARM1, PAX1, PAX9, PBX3, PCDH10, PCDH17, PCDH18, PCLO, PCMTD1, PDE1C, PDE7A, PDE8A, PDHA2, PDYN, PEX2, PFDN4, PGR, PHETA1, PHF10, PHF3, PHTF1, PID1, PIK3R3, PIP4K2A, PKDCC, PKP1, PLCD4, PLK4, PLPP5, PLXDC2, POLR1F, POLR2J2, POPDC1, POT1, POU4F2, PPARG, PPFIA2, PPIAL4E, PPM1H, PPP1R17, PPP1R3A, PPP2R2A, PPP2R3C, PRDM11, PRDM5, PREX2, PRKAB1, PRKACB, PRKAG1, PRKD1, PRKG1, PRKG2, PRPSAP2, PRRX1, PRSS35, PRSS37, PRSS51, PRSS58, PSEN1, PSME4, PTP4A2, PTP4A3, PTPN20, PTPRF, PTPRG, PTPRM, PTPRN2, PTX3, PXDNL, QKI, QRICH1, QTMAN, RAB11A, RAB12, RAB38, RAG2, RAPGEF2, RAPGEF6, RASGEF1B, RASSF10, RBKS, RBL1, RBM19, RBM43, RBMS3, RC3H1, RFFL, RHAG, RHOA, RIMS1, RIMS2, RIN3, RIOX2, RIPK2, RNASEH2B, RND3, RNF133, RNF144B, RPA4, RPH3A, RPN2, RPRD1A, RPS24, RPS25, RPS6KA4, RSU1, RUMY3, RUNX1T1, RYR2, SALL1, SAMD9L, SCGN, SCP2D1, SDCCAG8, SEC11C, SEMA3A, SEMA3E, SEMA6D, SENP2, SERBP1, SERPINC1, SETBP1, SFT2D1, SGCZ, SH2D1A, SI, SIRPB1, SIRPG, SLC14A2, SLC16A7, SLC1A2, SLC22A11, SLC24A3, SLC24A4, SLC25A21, SLC26A7, SLC2A2, SLC39A11, SLC5A12, SLC6A2, SLC7A5, SLC8A1, SLCO3A1, SLITRK3, SLTM, SMAP1, SMARCA2, SMCO3, SMCO4, SMIM30, SNAP47, SNAP91, SNRNP48, SNTN, SNX16, SNX19, SOD2, SOX2, SOX4, SOX6, SOX9, SPACA3, SPHKAP, SPOCK3, SPRY1, SPRY2, SPTSSA, SRP54, SRSF2, ST18, ST3GAL1, STARD6, STEAP4, STK35, STX18, SUCLG1, SULF1, SV2B, SVEP1, SVIP, SVOPL, SYN1, SYNPR, SYT10, SYT13, SYT15, SYT4, SYTL2, TACC2, TACSTD2, TAFA1, TANC2, TASP1, TBL1XR1, TBX15, TBX18, TBXT, TCP11L1, TENM1, TES, TEX13A, TFAP2C, TFPI, TGFBR2, THAP6, THSD4, TIMP1, TLL1, TLR4, TM2D2, TMCC3, TMEM108, TMEM135, TMEM182, TMEM233, TMEM72, TMEM74, TMEM8B, TMTC1, TMTC4, TMX3, TNFRSF11B, TNFRSF21, TNIK, TNNT2, TOM1L1, TOP1, TOX3, TP53TG3, TP53TG3C, TPST1, TPTE, TRDN, TRHDE, TRIM24, TRIM45, TRPC6, TSEN2, TSNARE1, TTC32, TTF2, TVP23B, TXN, TXNRD3, TYW1, UMPS, USP25, USP42, UVRAG, VAC14, VASH1, VAV3, VGLL3, VLDLR, VOPP1, VPS13B, WARS2, WDFY2, WDFY4, WDR72, WNT11, WNT5A, XPR1, YIPF4, ZBTB43, ZC3H15, ZFAND3, ZFAT, ZFHX4, ZHX2, ZMIZ1, ZMYND8, ZNF142, ZNF208, ZNF236, ZNF248, ZNF326, ZNF404, ZNF43, ZNF432, ZNF45, ZNF479, ZNF484, ZNF516, ZNF518B, ZNF676, ZNF678, ZNF706, ZNF716, ZNF722, ZNF729, ZNF804A, ZNF804B, ZNF841, ZP4, ZRANB2, ZZZ3

Column: 41419_2021_3982_MOESM8_ESM.xlsx-Sheet1-Supplementary_Table_S3_The_differential_expression_genes_before_and_after_HOTAIRM1_knockdown_in_K-R_cells
Caption: < 0.05, among which 74 were upregulated and 36 were downregulated (Supplementary Fig. S3E, **Supplementary Table S3**)  Supplementary Table S3
Genes (104): ABLIM2, ACTL8, ADGRB3, AFF3, ALS2, ANKRD22, ANXA1, AOAH, APOBEC3G, ARHGAP18, ATP13A4, BCAM, BCL2L11, BEST3, BLVRA, BST2, CD4, CD53, CD7, CDC42EP3, CEMIP2, CHFR, CLEC2D, CLEC5A, CPXM1, CREB5, CSRP2, CST3, CTHRC1, DAPK2, DHRS3, EDIL3, ELANE, EPS8, EPS8L3, EXPH5, FAM156A, FBXO32, FCRLB, FHL1, FKBP1A, FMNL2, GATM, GLDC, GLI3, GNG2, GOLGA3, GPD1, GUCY1B1, HDAC9, HGF, ID3, IGFBP4, IL15RA, IL7R, KCTD12, LIFR, LOXL2, LRP4, LY9, MGLL, MINAR1, MMP17, MT1X, MUC19, MYO3B, NEK7, NPR3, PIM1, PPIC, PPM1L, PRCD, PROS1, PTK7, PTPN12, RAB31, RAI14, RAPGEF5, RARG, RASSF2, RASSF8, RBMS1, RBPMS, RGS5, SEMA6A, SERPINA1, SERPINB8, SH3TC2, SLC1A3, SLC2A3, SNX10, TANC1, TMEM273, TMTC2, TNFSF13B, TRIM69, TSPAN32, TTLL7, WFDC1, WIPF3, ZBTB38, ZFP82, ZNF268, ZNF559-ZNF177

Column: 41419_2021_3982_MOESM8_ESM.xlsx-Sheet1-Unnamed_1
Caption: < 0.05, among which 74 were upregulated and 36 were downregulated (Supplementary Fig. S3E, **Supplementary Table S3**)  Supplementary Table S3
Genes (105): ABLIM2, ACTL8, ADGRB3, AFF3, ALS2, ANKRD22, ANXA1, AOAH, APOBEC3G, ARHGAP18, ATP13A4, BCAM, BCL2L11, BEST3, BLVRA, BST2, CD4, CD53, CD7, CDC42EP3, CEMIP2, CHFR, CLEC2D, CLEC5A, CPXM1, CREB5, CSRP2, CST3, CTHRC1, DAPK2, DHRS3, EDIL3, ELANE, EPS8, EPS8L3, EXPH5, FAM156A, FBXO32, FCRLB, FHL1, FKBP1A, FMNL2, GATM, GLDC, GLI3, GNG2, GOLGA3, GPD1, GUCY1B1, HDAC9, HGF, ID3, IGFBP4, IL15RA, IL7R, KCTD12, LIFR, LOXL2, LRP4, LY9, MGLL, MINAR1, MMP17, MT1X, MUC19, MYO3B, NEK7, NPR3, PALM2AKAP2, PIM1, PPIC, PPM1L, PRCD, PROS1, PTK7, PTPN12, RAB31, RAI14, RAPGEF5, RARG, RASSF2, RASSF8, RBMS1, RBPMS, RGS5, SEMA6A, SERPINA1, SERPINB8, SH3TC2, SLC1A3, SLC2A3, SNX10, TANC1, TMEM273, TMTC2, TNFSF13B, TRIM69, TSPAN32, TTLL7, WFDC1, WIPF3, ZBTB38, ZFP82, ZNF268, ZNF559-ZNF177
